Paper: PMC13650091
Gene lists read by software from the paper's tables and supplementary files (Rummagene). Names were converted to human gene symbols, whatever the organism studied; row order is not kept.

Column: v1.xml-Table_1-Code
Genes (8): C12orf57, C2, C3, C4A, C5, C6, C7, C9
